Gene lists read by software from the paper's tables and supplementary files (Rummagene). Names were converted to human gene symbols, whatever the organism studied; row order is not kept.

Genes (9): RUNX2, ABCB9, ABCC2, BCL2, ABCA1, PTEN, TP53, CASP3, DUSP1
Column: jcav08p3856.nxml--Targets
Caption: EGCG enhances CDDP efficacy in apoptosis in NSCLC by inhibiting miR-98-5p42-4**3**  miRNAs involved in CDDP resistance and apoptosis in NSCLCABCB9ABCC2ABCA1Bcl-2BaxApaf-1CASP3MKP1PTEN/EGCGRUNX2TP53MDR1,MRP1,ERCC1,survivin, Bcl-2

Paper: PMC5688939
